Source: Rummagene, which extracts columns of genes from supplementary tables. Genes are given as human symbols even where the study used another organism, and not in the table's order.

Genes (21): TNF, CARD9, SLC29A3, IL10, MRC1, NOD2, HLA-C, NCKIPSD, HIF1A, IL23R, RIPK2, IL12B, RAB32, TLR2, TYK2, TLR1, LRRK2, IL27, PRKN, LTA, FLG
Column: fimmu-09-01674.nxml--Gene

Paper: PMC6062607
